Source: Rummagene, which extracts columns of genes from supplementary tables. Genes are given as human symbols even where the study used another organism, and not in the table's order.

Genes (30): CCR7, CCR8, CD163, CD2, CD3E, CD68, CD79A, CD8B, CTLA4, GZMB, IL10, IL13, IL17A, IL21, IRF5, KIR2DL3, KIR2DL4, KIR2DS4, KIR3DL1, KIR3DL2, KIR3DL3, LAG3, MS4A4A, STAT1, STAT4, STAT5A, STAT5B, STAT6, STIM1, VSIG4
Column: CAM4-10-2924.nxml--Description
Caption: 1 (T helper cell 1), Treg (regulatory T cell), and T cell exhaustion (Table **4**)  Correlation analysis between SOBP and marker genes of immune cells (TIMER)RCD8+ T cellCD8BT cell (general)CD3ECD2B cellCD79AMonocyteCD115(CSF1R)TAMCD68IL10M1 MacrophageIRF5M2 MacrophageCD163VSIG4MS4A4ANeutrophilsCD11b(ITGAM)CCR7Natural killer cellKIR2DL3KIR2DL4KIR3DL1KIR3DL2KIR3DL3KIR2DS4Dendritic cellHLA‐DQB1HLA‐DRAHLA‐DPA1BDCA−1(CD1C)BDCA−4(NRP1)CD11c(ITGAX)Th1STAT4STAT1IFN‐y(IFNG)TNF‐a(TNF)Th2STAT6STAT5AIL13TfhIL21Th17IL17ATregCCR8STAT5BTGFβ(TGFB1)T cell exhaustionCTLA4LAG3TIM−3(HAVCR2)GZMB

Paper: PMC8026926
